Source: Rummagene, which extracts columns of genes from supplementary tables. Genes are given as human symbols even where the study used another organism, and not in the table's order.

Genes (951): A2M, A4GALT, ABCA10, ABCA2, ABCA4, ABCA6, ABCA8, ABCA9, ABCC9, ABCF3, ABL1, ABLIM3, ACE, ACIN1, ACKR1, ACKR3, ACP7, ACSS3, ACTA2, ACTG2, ACVRL1, ADAM22, ADAM33, ADAMTS1, ADAMTS2, ADAMTS5, ADAMTSL1, ADCY3, ADCY4, ADCY5, ADCYAP1R1, ADD3, ADGRA2, ADGRB3, ADGRF5, ADGRL4, ADH1B, ADIRF, ADM, ADPGK, ADRA2A, AEBP1, AFAP1L1, AGAP1, AHDC1, AKAP1, AKAP11, AKAP12, AKAP13, AKIP1, AKNA, AKT3, ALDH1A1, ALDH1A2, ALDH1B1, ALDH4A1, AMOT, AMT, ANKAR, ANKRD29, ANTXR2, ANXA6, AOX1, APBB1IP, APOD, APOL3, AQP1, ARHGAP19, ARHGAP26, ARHGAP29, ARHGAP4, ARHGAP42, ARHGAP9, ARHGEF10, ARHGEF17, ARHGEF25, ARHGEF40, ARHGEF6, ARID5A, ARL15, ARL2, ARL6IP5, ARMCX3, ASPRV1, ATF7IP2, ATOH8, ATP12A, ATP13A3, ATP1A2, ATP8B2, AXL, AZGP1, B4GALNT1, BACE2, BATF, BBS2, BCAM, BCKDHB, BCLAF3, BGN, BICC1, BMERB1, BMPR2, BNC2, BOLA1, BST2, C11orf96, C16orf54, C17orf58, C1QA, C1QC, C1QL4, C1QTNF1, C1QTNF12, C1R, C1S, C1orf115, C1orf198, C3, CAB39L, CACNB2, CADM2, CADM3, CADM4, CADPS2, CALCRL, CALD1, CALHM2, CALU, CAP2, CAPN2, CAPN5, CAPNS1, CARD11, CASQ2, CAV1, CAV2, CAVIN1, CAVIN2, CAVIN3, CBX6, CCDC102B, CCDC6, CCDC69, CCDC80, CCL13, CCL14, CCL18, CCL19, CCL21, CCL24, CCN1, CCN2, CCPG1, CD14, CD163, CD209, CD248, CD34, CD37, CD4, CD53, CD55, CD74, CD82, CD93, CD99L2, CDC42EP5, CDH11, CDH12, CDH19, CDH5, CDH6, CDK14, CDK15, CDKL1, CDSN, CEP68, CFD, CFDP1, CFH, CFL2, CFLAR, CHRD, CILP, CILP2, CKLF, CLDN5, CLEC10A, CLEC12A, CLEC14A, CLEC1A, CLEC3B, CLIC2, CLMN, CLPB, CLU, CMA1, CMBL, CMIP, CMTM3, CMTM7, CNFN, CNN1, CNNM2, CNP, CNRIP1, CNTN4, CNTNAP1, COL14A1, COL15A1, COL16A1, COL1A1, COL1A2, COL28A1, COL3A1, COL4A1, COL5A1, COL5A2, COL6A3, COL6A6, COL9A3, COLEC12, COPS8, CORIN, CPA3, CPE, CPED1, CPQ, CPVL, CRCT1, CRISPLD1, CRISPLD2, CRYAB, CSF1, CSF1R, CSF2RA, CSPG4, CSRP1, CTHRC1, CTSG, CTSK, CTSL, CTSV, CTSZ, CUBN, CXCL12, CXXC5, CYBRD1, CYP4B1, DAAM2, DAB2, DACT1, DBNDD2, DCHS1, DCLK1, DCN, DCPS, DCT, DDR2, DENND2A, DENND4B, DEPP1, DES, DGKB, DIP2C, DIPK1B, DIPK2B, DIXDC1, DKK2, DLC1, DLST, DMD, DMPK, DNM1, DOCK11, DOCK2, DOCK4, DOCK5, DPT, DPYSL2, DPYSL3, DTX3, DUSP11, DUSP16, EBF1, EBF3, ECE1, ECM1, ECM2, ECSCR, EDA, EDNRA, EDNRB, EFEMP1, EFHD1, EGFL7, EGFLAM, EHD2, ELMOD2, ELN, EMCN, EMILIN1, EMILIN2, EMILIN3, EMX2, ENG, ENO2, ENTPD1, ENTPD6, EPAS1, EPB41L2, EPHX1, EPS8, ERAP1, ESAM, ETS1, EXOSC1, F13A1, FAM13C, FAT4, FBLN1, FBLN2, FBLN5, FBN1, FCGBP, FCGR2A, FCGRT, FERMT2, FES, FGD5, FGF7, FGL2, FHL5, FILIP1, FILIP1L, FKBP10, FKBP9, FLG, FLG2, FLT1, FLT4, FMO2, FMOD, FN1, FOXC2, FRK, FSTL1, FUCA2, FXYD1, FXYD6, FZD4, GADD45A, GAREM1, GASK1B, GATA2, GATAD1, GDI1, GFRA1, GFRA3, GGT5, GIMAP6, GIMAP8, GJC1, GNAQ, GNG11, GNG2, GOLM2, GPC3, GPM6B, GPRASP1, GPRC5B, GPSM3, GRAMD1A, GRB10, GRIP2, GSN, GUCY1A1, GUCY1A2, GUSB, GYPC, HAND2, HBA2, HDAC3, HEG1, HELZ, HEMK2, HEXA, HEY1, HGSNAT, HMCN2, HOXD10, HOXD3, HOXD4, HOXD8, HRCT1, HRNR, HSD17B11, HSPA12B, HSPB2, HSPB6, HSPG2, HTRA1, ICAM1, ID3, IFFO1, IFITM3, IFNAR2, IFT38, IGF1, IGFBP3, IGFBP4, IGFBP5, IGFBP7, IGSF1, IL3RA, IRAG1, IRF8, ISLR, ISYNA1, ITGA1, ITGA11, ITGA2B, ITGA5, ITGA7, ITGA8, ITGBL1, ITIH5, ITM2A, ITPK1, JAM2, JAZF1, JCAD, JPH4, KANK2, KAT6B, KCNJ8, KCNMA1, KCNN3, KCNT2, KCTD12, KDR, KHNYN, KIRREL1, KIT, KLF12, KLF2, KLF9, KLHL23, KLHL3, KLHL42, KLK10, KLK13, KLK6, KLRC4, KPLCE, KPRP, KRT15, KRT16, KRT17, KRT2, KRT20, KRT23, KRT24, KRT6A, KRT6B, KRT77, L1CAM, LAIR1, LAMA2, LAMA4, LAMB1, LAMB2, LASP1, LATS2, LBH, LCA5, LCE1A, LCE1C, LCE2A, LCE2B, LCE2C, LCE3D, LCE3E, LCE5A, LCE6A, LCORL, LDB2, LDLRAD4, LGALS1, LGALS12, LGALS13, LGALS14, LGALS16, LGI4, LGMN, LHFPL6, LIFR, LILRB5, LIMD1, LIMD2, LIMS2, LIPA, LMO2, LMOD1, LOX, LOXL2, LPAR1, LRCH3, LRP1, LRP11, LRRC10B, LRRC17, LRRC32, LRRTM4, LTB, LTBP1, LTBP3, LTBP4, LTC4S, LUM, LYN, LYVE1, LYZ, MAL, MAN1A1, MANBAL, MAP1A, MAP2K1, MAP3K7CL, MAPK4, MAPK8IP1, MAPRE2, MAPRE3, MARK1, MASP1, MAT2B, MATN2, MBOAT1, MBP, MCAM, MCTP1, MCU, MDK, MECOM, MECP2, MEF2C, MFAP2, MFAP4, MFAP5, MFGE8, MGAT4A, MGP, MGST3, MIA, MICAL1, MLLT10, MMP14, MMP19, MMP2, MMP21, MMP23B, MMRN1, MMRN2, MPZ, MRC1, MRGPRF, MRGPRX2, MS4A2, MS4A6A, MS4A7, MSH6, MSRB3, MTR, MTUS1, MUS81, MUSTN1, MXRA7, MXRA8, MYEF2, MYH11, MYL9, MYLK, MYO15B, NCEH1, NCKAP1L, NCMAP, NCOA7, NCOR2, NECTIN3, NEDD9, NEMF, NES, NFATC4, NGFR, NHERF2, NIBAN1, NID1, NID2, NINJ1, NKAIN3, NMNAT2, NNMT, NOVA1, NOVA2, NPDC1, NPR2, NR2F2, NR3C1, NRN1, NRP1, NRP2, NRXN1, NT5E, NTN4, NTRK2, NUDT16, OBSL1, OGN, OLFM1, OLFML2B, OLFML3, OLR1, OMD, OPHN1, ORAI2, OSR2, P2RX1, P2RY13, P4HA1, PABPC5, PALM2AKAP2, PAN3, PARD3B, PARM1, PARVA, PARVB, PAWR, PBX2, PCDH18, PCOLCE, PCOLCE2, PDE10A, PDE2A, PDE5A, PDGFD, PDGFRA, PDGFRB, PDGFRL, PDIA5, PDK4, PDLIM3, PDLIM5, PDLIM7, PEAR1, PECAM1, PER1, PGM5, PHLDB2, PI16, PI3, PID1, PIEZO2, PKD2, PKDCC, PKN1, PLA2G2A, PLA2R1, PLAC9, PLCB1, PLCB4, PLEKHA4, PLEKHG2, PLEKHO1, PLK2, PLLP, PLP1, PLPP1, PLPP3, PLSCR4, PLVAP, PLXND1, PMP22, PNCK, PODN, PODXL, POLK, POLR3F, POLR3G, POPDC1, PPM1D, PPM1H, PPM1M, PPP1R12B, PPP1R14A, PPP1R16B, PPP1R3C, PRELP, PREX1, PRKCA, PRKCH, PRKG1, PROX1, PRRX1, PRSS23, PRUNE2, PRX, PSEN1, PSMB9, PSMF1, PTGDR, PTGDS, PTGFR, PTP4A3, PTPN9, PTPRC, PTPRG, RAB6B, RAB8B, RAC2, RALGDS, RAMP2, RAMP3, RANGRF, RAPGEF1, RAPGEF2, RAPGEF3, RASL11A, RASSF3, RASSF4, RASSF8, RBMS3, RBPMS, RCAN2, RCN3, RELN, REV1, RHEX, RHOJ, RHOQ, RNASE1, RNASE7, RNF130, RNF169, ROBO4, ROCK2, RPTN, RTN1, RUNX1T1, RUSF1, RXRG, S100A4, S100B, S1PR1, SAMHD1, SAP30, SART3, SBF2, SBSPON, SCARA3, SCARA5, SCN3A, SCN4B, SCN7A, SDC3, SDCBP, SEC22C, SECISBP2L, SELE, SELENBP1, SELENOM, SELP, SEMA3B, SEMA3D, SEMA3G, SEPTIN4, SERPINF1, SERPING1, SESTD1, SETBP1, SETMAR, SF3B2, SFRP2, SFTA2, SGCA, SGCB, SH2B3, SH2D3C, SH3BGRL, SH3BP2, SHANK3, SHE, SIRPB2, SLC22A17, SLC35F1, SLC36A1, SLC66A3, SLIT2, SLIT3, SLITRK5, SMARCA1, SMIM10, SNCG, SNED1, SOD1, SOD3, SORBS1, SORBS2, SOX10, SOX18, SP100, SPACA6, SPARC, SPARCL1, SPATA6, SPECC1L, SPI1, SPRR1B, SPRR2D, SPRR2E, SPRR2G, SPRR5, SPRY1, SPTBN1, SRGN, SRPX, SSBP2, ST3GAL5, ST6GALNAC5, ST6GALNAC6, STAB1, STARD13, STARD9, STK32B, STX2, STX3, SULF1, SUPV3L1, SVEP1, SYNE3, SYNM, SYNPO, SYNPO2, SYT11, TACC1, TAFA5, TAGLN, TAMALIN, TBC1D15, TBC1D16, TBX2, TBX21, TBXA2R, TCF4, TCF7L1, TCIRG1, TEAD2, TENT4A, TERF1, TFF3, TFPI, TGFB1I1, TGFBR2, TGFBR3, THBS1, THBS2, THBS3, THY1, TIE1, TIMP2, TIMP3, TINAGL1, TLL1, TLN2, TM4SF1, TMC8, TMEM119, TMEM44, TMEM47, TMOD2, TMPRSS5, TMT1A, TMTC1, TNFAIP2, TNFRSF11B, TNFRSF12A, TNFRSF14, TNFRSF1B, TNRC6A, TNS1, TNS2, TNXB, TP53INP2, TPD52L2, TPM1, TPM2, TPST1, TRIM63, TRPM5, TSC22D1, TSC22D3, TSHZ2, TSHZ3, TSPAN12, TSPAN15, TSPAN4, TSPAN7, TTC28, TXNDC15, TXNL1, TYK2, TYRP1, UAP1, UCP2, UGP2, UHMK1, ULK2, UQCC5, USP31, VCAM1, VCAN, VCL, VEGFB, VGLL3, VLDLR, VMAC, VPS13C, VSIR, VWA5A, VWF, WDFY4, WDR20, WFDC12, WTIP, XKR4, ZBTB16, ZBTB20, ZC3H4, ZCCHC3, ZEB1, ZEB2, ZNF148, ZNF182, ZNF251, ZNF3, ZNF337, ZNF420, ZNF521, ZNF573, ZNF638, ZSWIM8
Column: pnas.2509896122.sd01.xlsx-Marker_genes-Unnamed_0

Genes (916): A2M, A4GALT, ABCA10, ABCA2, ABCA4, ABCA6, ABCA8, ABCA9, ABCC9, ABCF3, ABL1, ABLIM3, ACE, ACIN1, ACKR1, ACKR3, ACP7, ACSS3, ACTA2, ACTG2, ACVRL1, ADAM22, ADAM33, ADAMTS1, ADAMTS2, ADAMTSL1, ADCY3, ADCY4, ADCY5, ADCYAP1R1, ADD3, ADGRA2, ADGRB3, ADGRF5, ADGRL4, ADH1B, ADIRF, ADM, ADPGK, ADRA2A, AEBP1, AFAP1L1, AGAP1, AHDC1, AKAP1, AKAP12, AKIP1, AKNA, AKT3, ALDH1A1, ALDH1A2, ALDH1B1, ALDH4A1, AMOT, AMT, ANKAR, ANKRD29, ANTXR2, ANXA6, AOX1, APBB1IP, APOD, APOL3, AQP1, ARHGAP19, ARHGAP26, ARHGAP29, ARHGAP4, ARHGAP42, ARHGAP9, ARHGEF10, ARHGEF17, ARHGEF25, ARHGEF40, ARHGEF6, ARID5A, ARL15, ARL2, ARL6IP5, ARMCX3, ASPRV1, ATF7IP2, ATOH8, ATP12A, ATP13A3, ATP1A2, ATP8B2, AXL, AZGP1, B4GALNT1, BACE2, BATF, BBS2, BCAM, BCKDHB, BCLAF3, BGN, BICC1, BMERB1, BMPR2, BNC2, BOLA1, BST2, C11orf96, C16orf54, C17orf58, C1QA, C1QC, C1QTNF1, C1R, C1S, C1orf115, C1orf198, C3, CAB39L, CACNB2, CADM2, CADM3, CADM4, CADPS2, CALCRL, CALD1, CALHM2, CALU, CAP2, CAPN2, CAPN5, CAPNS1, CARD11, CASQ2, CAV1, CAV2, CAVIN1, CAVIN2, CAVIN3, CBX6, CCDC102B, CCDC6, CCDC69, CCDC80, CCL13, CCL14, CCL18, CCL19, CCL21, CCL24, CCN1, CCN2, CCPG1, CD14, CD163, CD209, CD248, CD34, CD37, CD4, CD53, CD55, CD74, CD93, CD99L2, CDC42EP5, CDH11, CDH12, CDH19, CDH5, CDH6, CDK14, CDK15, CDKL1, CDSN, CEP68, CFD, CFDP1, CFH, CFL2, CFLAR, CHRD, CILP, CLDN5, CLEC10A, CLEC14A, CLEC1A, CLEC3B, CLIC2, CLMN, CLPB, CLU, CMA1, CMBL, CMIP, CMTM3, CMTM7, CNFN, CNN1, CNNM2, CNP, CNRIP1, CNTN4, CNTNAP1, COL14A1, COL15A1, COL16A1, COL1A1, COL1A2, COL28A1, COL3A1, COL4A1, COL5A1, COL5A2, COL6A3, COL6A6, COL9A3, COLEC12, COPS8, CORIN, CPA3, CPE, CPED1, CPQ, CPVL, CRCT1, CRISPLD1, CRISPLD2, CRYAB, CSF1, CSF1R, CSF2RA, CSPG4, CSRP1, CTHRC1, CTSG, CTSK, CTSL, CTSZ, CUBN, CXCL12, CXXC5, CYBRD1, CYP4B1, DAAM2, DAB2, DACT1, DBNDD2, DCHS1, DCLK1, DCN, DCPS, DCT, DDR2, DENND2A, DENND4B, DEPP1, DES, DGKB, DIP2C, DIPK1B, DIPK2B, DIXDC1, DKK2, DLC1, DLST, DMD, DMPK, DNM1, DOCK11, DOCK2, DOCK4, DOCK5, DPT, DPYSL2, DPYSL3, DTX3, DUSP11, DUSP16, EBF1, EBF3, ECE1, ECM1, ECM2, ECSCR, EDA, EDNRA, EDNRB, EFEMP1, EFHD1, EGFL7, EGFLAM, EHD2, ELMOD2, ELN, EMCN, EMILIN1, EMILIN2, EMILIN3, EMX2, ENG, ENO2, ENTPD1, ENTPD6, EPAS1, EPB41L2, EPHX1, EPS8, ERAP1, ESAM, ETS1, EXOSC1, F13A1, FAM13C, FAT4, FBLN1, FBLN2, FBLN5, FBN1, FCGBP, FCGR2A, FCGRT, FERMT2, FES, FGD5, FGF7, FGL2, FHL5, FILIP1, FILIP1L, FKBP10, FKBP9, FLG, FLG2, FLT1, FLT4, FMO2, FMOD, FN1, FOXC2, FRK, FSTL1, FUCA2, FXYD1, FXYD6, FZD4, GADD45A, GAREM1, GASK1B, GATA2, GATAD1, GDI1, GFRA1, GFRA3, GGT5, GIMAP6, GIMAP8, GJC1, GNAQ, GNG11, GNG2, GOLM2, GPC3, GPM6B, GPRASP1, GPRC5B, GPSM3, GRAMD1A, GRB10, GRIP2, GSN, GUCY1A1, GUCY1A2, GUSB, GYPC, HAND2, HBA2, HDAC3, HEG1, HELZ, HEMK2, HEXA, HEY1, HGSNAT, HMCN2, HOXD10, HOXD3, HOXD4, HOXD8, HRCT1, HSD17B11, HSPA12B, HSPB2, HSPB6, HSPG2, HTRA1, ICAM1, ID3, IFFO1, IFITM3, IFNAR2, IFT38, IGF1, IGFBP3, IGFBP4, IGFBP5, IGFBP7, IGSF1, IL3RA, IRAG1, IRF8, ISLR, ISYNA1, ITGA1, ITGA5, ITGA7, ITGA8, ITGBL1, ITIH5, ITM2A, ITPK1, JAM2, JAZF1, JCAD, JPH4, KANK2, KAT6B, KCNJ8, KCNMA1, KCNN3, KCNT2, KCTD12, KDR, KHNYN, KIRREL1, KIT, KLF12, KLF2, KLF9, KLHL23, KLHL3, KLHL42, KLK13, KLK6, KLRC4, KPLCE, KPRP, KRT15, KRT16, KRT17, KRT2, KRT6A, KRT6B, KRT77, L1CAM, LAIR1, LAMA2, LAMA4, LAMB1, LAMB2, LASP1, LATS2, LBH, LCA5, LCE1A, LCE1C, LCE2A, LCE2B, LCE2C, LCE3D, LCE3E, LCE5A, LCE6A, LCORL, LDB2, LDLRAD4, LGALS1, LGI4, LGMN, LHFPL6, LIFR, LILRB5, LIMD1, LIMD2, LIMS2, LIPA, LMO2, LMOD1, LOX, LPAR1, LRCH3, LRP1, LRRC10B, LRRC17, LRRC32, LRRTM4, LTB, LTBP1, LTBP3, LTBP4, LTC4S, LUM, LYN, LYVE1, LYZ, MAL, MAN1A1, MANBAL, MAP1A, MAP2K1, MAP3K7CL, MAPK4, MAPK8IP1, MAPRE2, MAPRE3, MARK1, MASP1, MAT2B, MATN2, MBOAT1, MBP, MCAM, MCTP1, MCU, MDK, MECOM, MECP2, MEF2C, MFAP2, MFAP4, MFAP5, MFGE8, MGAT4A, MGP, MGST3, MIA, MICAL1, MLLT10, MMP14, MMP19, MMP2, MMRN1, MMRN2, MPZ, MRC1, MRGPRF, MRGPRX2, MS4A2, MS4A6A, MS4A7, MSH6, MSRB3, MTR, MTUS1, MUS81, MUSTN1, MXRA7, MXRA8, MYEF2, MYH11, MYL9, MYLK, MYO15B, NCEH1, NCKAP1L, NCMAP, NCOA7, NCOR2, NECTIN3, NEDD9, NEMF, NES, NFATC4, NGFR, NHERF2, NIBAN1, NID1, NID2, NINJ1, NKAIN3, NMNAT2, NNMT, NOVA1, NOVA2, NPDC1, NPR2, NR2F2, NR3C1, NRN1, NRP1, NRP2, NRXN1, NT5E, NTN4, NTRK2, NUDT16, OBSL1, OGN, OLFM1, OLFML2B, OLFML3, OMD, ORAI2, OSR2, P2RX1, P2RY13, P4HA1, PABPC5, PALM2AKAP2, PAN3, PARD3B, PARM1, PARVA, PARVB, PAWR, PBX2, PCDH18, PCOLCE, PDE10A, PDE2A, PDE5A, PDGFD, PDGFRA, PDGFRB, PDGFRL, PDIA5, PDK4, PDLIM3, PDLIM5, PDLIM7, PEAR1, PECAM1, PER1, PGM5, PHLDB2, PI16, PI3, PID1, PIEZO2, PKD2, PKDCC, PKN1, PLA2G2A, PLA2R1, PLAC9, PLCB1, PLCB4, PLEKHA4, PLEKHG2, PLEKHO1, PLK2, PLP1, PLPP1, PLPP3, PLSCR4, PLVAP, PLXND1, PMP22, PNCK, PODN, PODXL, POLK, POPDC1, PPM1D, PPM1H, PPM1M, PPP1R12B, PPP1R14A, PPP1R16B, PPP1R3C, PRELP, PREX1, PRKCA, PRKCH, PRKG1, PROX1, PRRX1, PRSS23, PRUNE2, PRX, PSEN1, PSMB9, PTGDR, PTGDS, PTGFR, PTP4A3, PTPN9, PTPRC, PTPRG, RAB6B, RAB8B, RAC2, RALGDS, RAMP2, RAMP3, RANGRF, RAPGEF1, RAPGEF2, RAPGEF3, RASL11A, RASSF3, RASSF4, RASSF8, RBMS3, RBPMS, RCAN2, RCN3, RELN, REV1, RHEX, RHOJ, RHOQ, RNASE1, RNASE7, RNF130, RNF169, ROBO4, ROCK2, RPTN, RTN1, RUNX1T1, RUSF1, RXRG, S100A4, S100B, S1PR1, SAMHD1, SAP30, SART3, SBF2, SBSPON, SCARA3, SCARA5, SCN3A, SCN4B, SCN7A, SDC3, SDCBP, SEC22C, SECISBP2L, SELE, SELENBP1, SELENOM, SELP, SEMA3B, SEMA3D, SEMA3G, SEPTIN4, SERPINF1, SERPING1, SESTD1, SETBP1, SETMAR, SF3B2, SFRP2, SFTA2, SGCA, SGCB, SH2B3, SH2D3C, SH3BGRL, SH3BP2, SHANK3, SHE, SIRPB2, SLC22A17, SLC35F1, SLC36A1, SLC66A3, SLIT2, SLIT3, SLITRK5, SMARCA1, SMIM10, SNCG, SNED1, SOD1, SOD3, SORBS1, SORBS2, SOX10, SOX18, SP100, SPACA6, SPARC, SPARCL1, SPATA6, SPECC1L, SPI1, SPRR1B, SPRR2D, SPRR2E, SPRR2G, SPRR5, SPRY1, SPTBN1, SRGN, SRPX, SSBP2, ST3GAL5, ST6GALNAC5, ST6GALNAC6, STAB1, STARD13, STARD9, STK32B, STX2, STX3, SULF1, SUPV3L1, SVEP1, SYNE3, SYNM, SYNPO, SYNPO2, SYT11, TACC1, TAFA5, TAGLN, TAMALIN, TBC1D15, TBC1D16, TBX2, TBXA2R, TCF4, TCF7L1, TCIRG1, TEAD2, TENT4A, TERF1, TFF3, TFPI, TGFB1I1, TGFBR2, TGFBR3, THBS1, THBS2, THBS3, THY1, TIE1, TIMP2, TIMP3, TINAGL1, TLL1, TLN2, TM4SF1, TMC8, TMEM119, TMEM44, TMEM47, TMOD2, TMPRSS5, TMT1A, TMTC1, TNFAIP2, TNFRSF11B, TNFRSF14, TNFRSF1B, TNRC6A, TNS1, TNS2, TNXB, TP53INP2, TPD52L2, TPM1, TPM2, TPST1, TRIM63, TSC22D1, TSC22D3, TSHZ2, TSHZ3, TSPAN12, TSPAN15, TSPAN4, TSPAN7, TTC28, TXNDC15, TXNL1, TYK2, TYRP1, UAP1, UCP2, UGP2, UHMK1, ULK2, UQCC5, USP31, VCAM1, VCAN, VCL, VEGFB, VGLL3, VLDLR, VMAC, VPS13C, VSIR, VWA5A, VWF, WDFY4, WDR20, WFDC12, WTIP, XKR4, ZBTB16, ZBTB20, ZC3H4, ZCCHC3, ZEB1, ZEB2, ZNF148, ZNF182, ZNF251, ZNF3, ZNF337, ZNF420, ZNF521, ZNF573, ZNF638, ZSWIM8
Column: pnas.2509896122.sd01.xlsx-Marker_genes-gene

Genes (1983): A2ML1, AACS, AADACL2, AAMP, ABCA12, ABCA5, ABCC1, ABCD3, ABHD5, ABLIM1, ACACA, ACAD9, ACADVL, ACAP2, ACAP3, ACAT1, ACAT2, ACBD3, ACER1, ACOX1, ACP3, ACP7, ACSL1, ACTB, ACTG1, ACTN1, ACTN4, ACTR10, ACTR1A, ACTR1B, ACTR3, ACVR1B, ADAM15, ADAM17, ADAR, ADD1, ADD3, ADGRF4, ADGRG1, ADGRL2, ADI1, ADIPOR1, ADK, ADRM1, ADSS2, AEBP2, AFDN, AFF1, AFTPH, AGRN, AHCY, AHCYL1, AHNAK, AHNAK2, AHR, AHSA1, AJUBA, AK4, AKAP9, AKR1A1, AKT1, AKT1S1, ALDH2, ALDH3A2, ALDH3B2, ALDH9A1, ALOX12B, ALS2CL, AMD1, AMFR, AMOTL1, ANAPC11, ANAPC16, ANAPC5, ANK3, ANKHD1, ANKLE2, ANKRD11, ANKRD12, ANKRD13A, ANKRD17, ANKRD35, ANO1, ANO9, ANTXR1, ANXA1, ANXA11, ANXA2, ANXA4, ANXA7, ANXA8, AP1B1, AP2A1, AP3D1, APCDD1, APEH, APEX1, APH1A, API5, APLP2, APOE, APP, APPL1, APPL2, APRT, AQP3, ARAP1, ARF1, ARF5, ARF6, ARG1, ARGLU1, ARHGAP1, ARHGAP23, ARHGAP35, ARHGEF10L, ARHGEF12, ARHGEF37, ARHGEF4, ARHGEF5, ARID1B, ARID5B, ARIH1, ARL4D, ARL5A, ARL6IP4, ARL8B, ARLN, ARPC2, ARPC4, ARPC5L, ARPP19, ARRDC3, ARRDC4, ASAP2, ASH1L, ASPH, ASPRV1, ASS1, ATF4, ATF6B, ATF7IP, ATG16L2, ATL2, ATN1, ATOX1, ATP11B, ATP12A, ATP13A4, ATP1A1, ATP1B3, ATP2A2, ATP2B4, ATP2C1, ATP2C2, ATP5F1A, ATP5F1B, ATP5F1D, ATP5F1E, ATP5MC1, ATP5MC2, ATP5MC3, ATP5ME, ATP5MF, ATP5MG, ATP5PD, ATP5PF, ATP6AP1, ATP6AP2, ATP6V0B, ATP6V0C, ATP6V0D1, ATP6V1A, ATP6V1B2, ATP6V1C2, ATP6V1F, ATP6V1G1, ATRX, ATXN7L3B, AUP1, AURKAIP1, AZGP1, B2M, B4GALT2, BACH1, BAG1, BAG3, BAG5, BAG6, BAIAP2, BAP1, BARX2, BBLN, BBOX1, BCAP29, BCAP31, BCL11A, BCL11B, BCL2L13, BCL2L2, BCL6, BCR, BDH1, BHLHE40, BICD2, BICDL1, BIRC6, BLMH, BLOC1S1, BLTP2, BMAL2, BMPR2, BNIP2, BNIP3L, BNIPL, BOC, BPIFC, BPNT2, BPTF, BRD1, BRD2, BRD4, BRD7, BRI3, BROX, BSDC1, BTAF1, BTBD2, BTBD7, BTC, BTF3L4, BTG1, BTG2, BUD31, BZW2, C11orf58, C12orf57, C19orf33, C19orf53, C1orf116, C1orf21, C3orf52, C5orf46, C6orf132, C9orf78, CA12, CA2, CAB39, CALCOCO1, CALCOCO2, CALM2, CALML3, CALML5, CALR, CAMSAP2, CAMSAP3, CAND1, CAPG, CAPN1, CAPZB, CARD18, CASP14, CASP4, CAST, CASZ1, CAT, CAV2, CCDC124, CCDC3, CCDC47, CCDC6, CCDC9, CCL27, CCND1, CCNI, CCNL2, CCSER2, CCT6A, CD151, CD207, CD24, CD2AP, CD36, CD44, CD47, CD55, CD74, CD82, CD9, CDC16, CDC34, CDC37, CDC42BPG, CDC42EP1, CDC42SE1, CDC73, CDH1, CDHR1, CDIPT, CDK2AP1, CDK5RAP3, CDK9, CDKN1A, CDKN1B, CDKN2B, CDSN, CEBPA, CEBPB, CEBPD, CEBPG, CELSR1, CENPT, CEP170B, CERS3, CERS4, CFL1, CFLAR, CHCHD2, CHD2, CHD4, CHID1, CHMP1B, CHMP2A, CHMP3, CHMP4A, CHMP4B, CHP1, CHP2, CHURC1, CIRBP, CITED2, CITED4, CKAP4, CKB, CLCA2, CLCN3, CLDN1, CLDN4, CLDND1, CLEC2A, CLEC2B, CLIC1, CLIC3, CLINT1, CLIP1, CLIP4, CLPTM1, CLPX, CLSTN1, CLTA, CLTB, CLUH, CMIP, CMPK1, CMTM6, CNBP, CNFN, CNN2, CNN3, CNOT12, CNOT2, CNPPD1, COL16A1, COL17A1, COL18A1, COL1A1, COL3A1, COL7A1, COMMD6, COPA, COPB1, COPB2, COPE, COPG1, COPS2, COPS9, COQ4, CORO1C, COX14, COX4I1, COX6A1, COX6C, COX7A2, COX7A2L, COX7C, COX8A, COXFA4, COXFA4L2, COXFA4L3, CPA4, CPEB2, CPEB4, CPM, CPNE3, CPSF7, CRABP2, CRCT1, CREBBP, CREG1, CRIP1, CRTAP, CRY2, CRYAB, CRYBG1, CSDE1, CSNK1A1, CSNK1D, CSNK1G2, CSNK2A2, CSRP1, CST3, CST6, CSTA, CSTB, CSTF3, CTDSP1, CTDSP2, CTDSPL, CTNNA1, CTNNBIP1, CTNND1, CTSA, CTSB, CTSC, CTSD, CTSH, CTSV, CTTN, CUL3, CUL4A, CWC15, CWH43, CXADR, CXCL14, CYB5A, CYB5R1, CYB5R2, CYB5R3, CYBRD1, CYC1, CYFIP1, CYP4B1, CYP4F22, CYSRT1, CYTH2, DAAM1, DAG1, DAP3, DARS1, DAZAP2, DBI, DBNL, DBP, DCAF8, DCN, DCTN1, DCTN2, DCTN3, DCTN4, DDAH2, DDB1, DDR1, DDT, DDX1, DDX17, DDX21, DDX3X, DDX46, DDX5, DDX6, DECR1, DEFB1, DEGS1, DEGS2, DENND2C, DENND4C, DGAT2, DGCR2, DGKA, DHCR24, DHCR7, DHX15, DIAPH1, DIDO1, DIP2B, DLD, DLG1, DLG5, DLGAP4, DMKN, DNAJA2, DNAJA4, DNAJB1, DNAJB11, DNAJB2, DNAJC5, DNAJC7, DNM2, DOCK1, DOCK9, DOK4, DPP7, DR1, DRAP1, DSC1, DSC2, DSC3, DSE, DSG1, DSG3, DSP, DST, DSTN, DUOXA1, DUS1L, DUSP1, DUSP14, DUSP22, DUSP7, DVL1, DYM, DYNC1I2, DYNC1LI2, DYNLL1, DYNLL2, DYNLRB1, EBNA1BP2, EBP, ECH1, ECHS1, ECPAS, EDEM1, EEF1B2, EEF1G, EEF2, EEF2K, EFCAB14, EFHD2, EFNA1, EFNA3, EFNB1, EFR3A, EFS, EGFR, EGLN1, EGLN3, EGR1, EGR3, EHBP1L1, EHD1, EHF, EI24, EID1, EIF1, EIF2A, EIF2S1, EIF3A, EIF3B, EIF3D, EIF3G, EIF3H, EIF3J, EIF3L, EIF3M, EIF4A1, EIF4A2, EIF4A3, EIF4B, EIF4E2, EIF4EBP2, EIF4G1, EIF4G2, EIF4G3, EIF4H, EIF5, EIF5B, EIF6, ELAVL1, ELF1, ELL2, ELMOD1, ELOVL1, ELOVL4, ELOVL7, EMC10, EMC4, EMC7, EMD, EML4, EMP1, EMP2, ENAH, ENDOD1, ENO1, ENSA, EP300, EPHA1, EPHA2, EPHB3, EPHB6, EPHX2, EPHX3, EPN1, EPN2, EPN3, EPPK1, EPRS1, EPS8L1, EPS8L2, ERBB2, ERBB3, ERBIN, ERCC1, EREG, ERG28, ERGIC3, ESD, ESRP1, ESRP2, ESYT2, ETFA, ETFB, ETS2, ETV3, EVL, EVPL, EXOC3, EXOC4, EXOC6B, EXOC7, EXOSC7, EXPH5, EXT1, EZR, F11R, F2RL1, F3, FAABTP, FABP5, FAM120A, FAM162A, FAM3C, FAM43A, FASN, FAT2, FBL, FBXO28, FBXW2, FBXW7, FCGBP, FDFT1, FEM1A, FEM1B, FGFR2, FGFR3, FIS1, FLG, FLG2, FLII, FLNA, FNBP1, FNBP4, FOS, FOSL2, FOXN3, FOXQ1, FRMD4A, FTH1, FTL, FURIN, FXYD3, GABARAP, GADD45GIP1, GALNT1, GAN, GAS6, GATA3, GATM, GFOD2, GFUS, GGCT, GGH, GGT6, GHITM, GID8, GIPC1, GJA1, GJB2, GJB3, GJB6, GLRX, GLRX3, GLTP, GLUD1, GLUL, GM2A, GNAI3, GNB2, GNB4, GNG12, GOLPH3, GP1BB, GPAA1, GPBP1L1, GPC1, GPNMB, GPR107, GPR137B, GPR157, GPX3, GPX4, GRHL1, GRHL3, GRK2, GRN, GRSF1, GSDMA, GSN, GSTK1, GSTP1, GTPBP6, GUK1, H1-0, H1-10, H1-2, H1-4, H1-5, H2AJ, H3-3A, H3-3B, H4C3, HADHA, HAL, HAPSTR1, HBP1, HBS1L, HDAC5, HDGF, HDLBP, HEBP2, HECTD1, HERC3, HES1, HGS, HIF1AN, HIGD1A, HIGD2A, HINT1, HIPK3, HK1, HLF, HMG20B, HMGA1, HMGCR, HMOX1, HNRNPA0, HNRNPA2B1, HNRNPA3, HNRNPC, HNRNPD, HNRNPDL, HNRNPF, HNRNPH3, HNRNPL, HNRNPUL1, HNRNPUL2, HOOK1, HOOK3, HOPX, HPGD, HPSE, HR, HRAS, HS3ST6, HSD17B10, HSD17B4, HSDL2, HSF1, HSP90AA1, HSP90AB1, HSPA1B, HSPA2, HSPA8, HSPB1, HSPB8, HUWE1, IARS2, ICMT, ID2, ID4, IDE, IDH3B, IDS, IER2, IFFO2, IFI16, IFNAR1, IFNGR1, IFNGR2, IFRD2, IGFBP3, IGFL3, IGSF8, IKBKB, IL18, IL1RN, IL20RB, IL33, IL34, IL36G, IL36RN, ILF2, ILF3, IMPA2, IMPDH2, INAVA, INO80B, INPP5A, INTS11, IP6K2, IPPK, IRAK1, IRF2BP2, IRF6, IRX3, ITCH, ITGAV, ITGB4, ITGB5, ITM2B, ITPR2, ITPR3, ITPRID2, ITSN2, IVL, IVNS1ABP, JAG1, JAG2, JAK1, JTB, JUNB, JUND, JUP, KANK1, KAT5, KAT6A, KCMF1, KCNK6, KCTD1, KCTD15, KCTD20, KDM2A, KDM3A, KDM5A, KDM5B, KDM5C, KDSR, KHNYN, KIAA0930, KIF13A, KIF1B, KIF1C, KIF5B, KIFC2, KIFC3, KLC1, KLC3, KLF10, KLF13, KLF3, KLF4, KLF5, KLF6, KLHDC2, KLHDC3, KLHL21, KLK1, KLK10, KLK11, KLK13, KLK5, KLK6, KLK7, KLK8, KLK9, KMT2C, KMT2D, KMT2E, KMT5A, KPLCE, KPNB1, KPRP, KREMEN1, KRT1, KRT10, KRT14, KRT15, KRT16, KRT17, KRT2, KRT23, KRT5, KRT6A, KRT6B, KRT6C, KRT77, KRT78, KRT80, KRTDAP, KTN1, LAD1, LAMA5, LAMP1, LAMP2, LAMTOR1, LAMTOR4, LANCL1, LAPTM4A, LAPTM4B, LCE1A, LCE1B, LCE1C, LCE2A, LCE2B, LCE2C, LCE3D, LCE3E, LCE5A, LCE6A, LCN2, LDAF1, LDB1, LENG8, LEPROTL1, LGALS3, LGALSL, LIMK2, LIN7C, LIPM, LITAF, LMAN2, LMBRD1, LMNA, LNPEP, LONRF1, LRATD1, LRBA, LRIG3, LRP10, LRP11, LRP4, LRPPRC, LRRC8A, LRRFIP2, LSM4, LSM7, LSP1, LSS, LTA4H, LTB4R, LTBR, LUC7L2, LUC7L3, LY6D, LY6G6C, LYPD3, LYPD5, LYPD6B, M6PR, MAB21L4, MACF1, MAF, MAFB, MAL2, MALL, MANF, MAP2K2, MAP2K3, MAP3K1, MAP3K6, MAP4, MAP4K4, MAP4K5, MAP7D1, MAPK1, MAPK13, MAPK6, MAPKAPK2, MAPKAPK3, MARCKS, MARK2, MAST4, MAT2A, MAVS, MAX, MBD2, MBNL1, MBOAT2, MCC, MCL1, MCM4, MCM7, MCMBP, MCRS1, MCUR1, MDM4, ME1, MEA1, MEAF6, MED13L, MED4, MED8, MEF2A, MEGF6, METRNL, METTL9, MFAP3L, MFN2, MFSD1, MFSD6, MGAT4B, MGST2, MIB2, MICAL2, MICOS10, MIDEAS, MIDN, MIF, MINK1, MKNK2, MLF2, MLLT6, MMP14, MMP24OS, MMP28, MOB2, MORC3, MORF4L1, MOV10, MPP7, MPRIP, MPST, MPZL2, MPZL3, MROH1, MSN, MT-ATP6, MT-CO2, MT-CO3, MT-CYB, MT-ND1, MT-ND2, MT-ND3, MT-ND4, MT-ND4L, MT-ND5, MT-ND6, MT1X, MTA2, MTCH1, MTDH, MUCL1, MVK, MXD4, MXI1, MYC, MYCBP2, MYH14, MYH9, MYL6, MYO18A, MYO1D, MYO1E, MYO6, MYOF, N4BP2L2, NAB1, NAGK, NAPA, NAPRT, NARS1, NBEAL2, NBL1, NBR1, NCBP2, NCCRP1, NCKAP1, NCOR1, NCOR2, NDFIP2, NDRG1, NDRG2, NDST1, NDUFA1, NDUFA10, NDUFA2, NDUFA3, NDUFA9, NDUFAB1, NDUFAF8, NDUFB10, NDUFB11, NDUFB2, NDUFB5, NDUFB7, NDUFB8, NDUFB9, NDUFC1, NDUFC2, NDUFS2, NDUFS3, NDUFS4, NDUFS5, NDUFS6, NDUFV1, NDUFV2, NEBL, NECTIN1, NECTIN4, NEDD8, NELFCD, NFAT5, NFE2L1, NFE2L2, NFIB, NFIC, NFIX, NFKBIA, NFKBIZ, NFX1, NHP2, NHSL3, NIBAN2, NINJ1, NIPAL1, NIPAL2, NIPAL4, NIPBL, NISCH, NLRP1, NLRX1, NME1, NME2, NOA1, NOP16, NOP53, NOTCH2, NOTCH3, NPC2, NPEPPS, NPLOC4, NPTN, NR1D1, NR1H2, NR2F6, NR3C1, NRARP, NRBP1, NRDC, NSA2, NSFL1C, NSG1, NT5DC2, NUAK1, NUCB1, NUCKS1, NUCLEOLIN, NUDC, NUMA1, NUPR1, NUS1, NUTF2, OAZ1, OAZ2, OGA, OGDH, OGT, OLFM2, OPTN, ORAI1, ORMDL1, ORMDL2, OS9, OSBPL2, OSBPL8, OSTF1, OTUB1, OVOL1, OXA1L, P4HB, PA2G4, PAFAH1B1, PALLD, PALMD, PAPSS1, PAQR7, PARD3, PARD6G, PATJ, PAWR, PBRM1, PBX2, PCDH1, PCF11, PCMTD1, PCSK6, PCYOX1, PCYT1A, PDCD4, PDCD6IP, PDHA1, PDHB, PDIA6, PDK1, PDLIM2, PDXK, PDZD2, PDZK1IP1, PEA15, PEBP1, PEDS1, PELI1, PER1, PERP, PFDN5, PFKP, PFN1, PGAM1, PGAM5, PGAP2, PGAP3, PGD, PGLS, PGLYRP3, PGM2, PGRMC2, PHF10, PHGDH, PHPT1, PI3, PICALM, PIK3C2B, PIK3C2G, PIM1, PINK1, PITHD1, PITPNA, PJA2, PKM, PKP1, PKP3, PLA2G4B, PLA2G4D, PLA2G4E, PLA2G4F, PLAGL1, PLBD1, PLCH2, PLD1, PLD3, PLEC, PLEKHA1, PLEKHA5, PLEKHF2, PLEKHG5, PLEKHM2, PLEKHN1, PLP2, PLPP2, PLS3, PLXDC2, PLXNB2, PMPCB, PMVK, PNISR, PNP, PNPLA2, PNRC1, POF1B, POLD2, POLDIP2, POLR1D, POLR2A, POLR2E, POLR2I, POLR2L, PON2, POSTN, POU2F3, POU3F1, PPARD, PPDPF, PPFIBP1, PPIA, PPIF, PPL, PPM1A, PPP1CA, PPP1CB, PPP1R13L, PPP1R14B, PPP1R14C, PPP1R7, PPP2R2A, PPP2R2C, PPP2R3A, PPP3CA, PPP3R1, PPP4C, PPP4R1, PPP4R3B, PPP6C, PRDM1, PRDX1, PRDX2, PREP, PRKACA, PRKAR1A, PRKD2, PRKDC, PRMT2, PRNP, PROM2, PRPF19, PRPF40A, PRPF6, PRRC2B, PRRC2C, PRRG4, PRSS3, PRSS8, PRXL2A, PSAP, PSAPL1, PSAT1, PSMA7, PSMB1, PSMB4, PSMB5, PSMB6, PSMB8, PSMC3, PSMC4, PSMC5, PSMD1, PSMD12, PSMD13, PSMD3, PSMD6, PSMD7, PSME1, PSMF1, PSMG3, PTBP3, PTDSS1, PTGER3, PTGFRN, PTGS1, PTMS, PTOV1, PTPN12, PTPN13, PTPN14, PTPN3, PTPRF, PTPRS, PTPRZ1, PUF60, PUM1, PUM2, PURB, PXMP4, PYCARD, PYGB, PYURF, QKI, QRICH1, QSOX1, RAB10, RAB11A, RAB11B, RAB11FIP1, RAB12, RAB13, RAB14, RAB18, RAB1B, RAB25, RAB27B, RAB2A, RAB38, RAB3D, RAB40C, RAB4A, RAB5A, RAB5B, RAB5IF, RAB6A, RAB7A, RAB8A, RABAC1, RABGAP1L, RABGGTB, RABL6, RAC1, RACK1, RAD23B, RALBP1, RANBP9, RANGAP1, RAPGEFL1, RARG, RBM25, RBM3, RBM33, RBM5, RBX1, RDH12, REEP4, REEP5, RELCH, RELL1, RER1, RETREG2, RETREG3, REXO2, RGMB, RHCG, RHOA, RHOB, RHOC, RHOD, RHOT1, RHOV, RIC3, RMND5A, RNASEK, RNF10, RNF11, RNF126, RNF141, RNF149, RNF167, RNF187, RNF227, RNF7, RNH1, ROBO1, ROMO1, RORA, RSRP1, RTCB, RTF2, RTN3, RTN4, RUFY1, RUFY3, RXRA, S100A10, S100A11, S100A14, S100A16, S100A2, S100A6, S100A8, S100A9, S100P, SACK1B, SACK1F, SACK1G, SACK1H, SAP18, SAT1, SBF1, SBNO2, SBSN, SCAMP2, SCD, SCEL, SCNN1A, SCP2, SDC1, SDC4, SDCBP2, SDF4, SDHB, SDR16C5, SDR9C7, SEC11A, SEC11C, SEC13, SEC24C, SEC31A, SEC61A1, SELENOF, SELENOH, SELENOI, SELENOP, SELENOW, SEM1, SEMA3C, SEMA3F, SEMA4B, SENP6, SEPTIN10, SEPTIN5, SEPTIN8, SEPTIN9, SERBP1, SERF2, SERINC1, SERINC2, SERINC3, SERINC5, SERPINA12, SERPINB12, SERPINB13, SERPINB2, SERPINB3, SERPINB4, SERPINB5, SERPINB7, SERPINB8, SET, SETD5, SF3B3, SF3B4, SF3B5, SFN, SGK1, SGMS1, SGPL1, SGPP2, SH3BGRL3, SH3BP2, SH3GL1, SH3GLB1, SH3GLB2, SH3PXD2A, SH3RF2, SHC1, SIGMAR1, SIVA1, SKI, SKIC3, SLAIN2, SLC10A6, SLC15A1, SLC22A23, SLC25A11, SLC25A23, SLC25A39, SLC25A6, SLC27A4, SLC2A1, SLC2A4RG, SLC30A1, SLC30A9, SLC31A1, SLC35A4, SLC35F5, SLC35F6, SLC38A1, SLC38A10, SLC38A2, SLC39A6, SLC3A2, SLC44A1, SLC44A2, SLC5A1, SLC61A1, SLC6A14, SLC6A9, SLC71A2, SLC7A1, SLC7A5, SLCO3A1, SLK, SLPI, SLTM, SLU7, SLURP1, SLURP2, SMAD2, SMAD5, SMAGP, SMARCA2, SMARCA4, SMARCC1, SMARCC2, SMARCD2, SMC1A, SMDT1, SMIM29, SMPD3, SMPDL3A, SNRK, SNRNP200, SNRNP70, SNRPB, SNRPD2, SNU13, SNX1, SNX12, SNX17, SNX21, SOD2, SON, SORT1, SOX5, SOX7, SP1, SP3, SPAG9, SPCS1, SPG21, SPG7, SPINK5, SPINT1, SPINT2, SPNS1, SPPL3, SPRR1B, SPRR2A, SPRR2B, SPRR2D, SPRR2E, SPRR2G, SPRR5, SPSB3, SPTAN1, SPTBN2, SPTLC2, SPTLC3, SPTSSA, SPTSSB, SQLE, SQOR, SQSTM1, SRD5A1, SREBF2, SRM, SRP19, SRP68, SRP72, SRP9, SRPK1, SRPRA, SRPRB, SRRM1, SRSF2, SRSF3, SRSF4, SRSF5, SRSF9, SS18, SSR2, SSR4, SSRP1, ST14, STAG1, STAG2, STAP2, STARD10, STARD5, STAT3, STAT6, STAU1, STAU2, STEAP4, STIM1, STK11, STK24, STK40, STMP1, STRN, STT3A, STT3B, STUB1, STX16, STX4, STXBP5, SUCLG1, SULT2B1, SUMF2, SUMO2, SUMO3, SUN1, SUPT6H, SURF4, SUSD6, SYAP1, SYNE1, SYNE2, SYNGR2, SYT8, SYTL1, TACC2, TACSTD2, TAF10, TAGLN2, TALDO1, TANC1, TAOK1, TAP1, TAPBP, TAX1BP1, TAX1BP3, TBC1D14, TBC1D9B, TBL1XR1, TBL3, TCEA3, TCF25, TECR, TENT5B, TFAP2A, TFAP2C, TFDP1, TFRC, TGFBI, TGM1, TGM3, THBD, THEM5, THOC7, TIAL1, TIAM1, TIMM13, TIMM8B, TIMP1, TINCR, TJP1, TLCD3A, TLE5, TLK1, TM7SF2, TM7SF3, TM9SF2, TM9SF3, TMBIM1, TMCO1, TMED3, TMED4, TMED7, TMED9, TMEM106B, TMEM123, TMEM134, TMEM141, TMEM147, TMEM154, TMEM165, TMEM168, TMEM183A, TMEM219, TMEM238, TMEM259, TMEM33, TMEM40, TMEM43, TMEM45A, TMEM45B, TMEM50A, TMEM50B, TMEM54, TMEM59, TMEM79, TMEM86A, TMEM9B, TMOD3, TMPRSS13, TMSB10, TMSB4X, TMX2, TNFRSF19, TNFRSF1A, TNFRSF25, TNFSF10, TNIP1, TNK2, TNKS2, TNNI2, TNPO2, TNS4, TOB1, TOLLIP, TOM1L2, TOMM20, TOMM5, TOMM7, TOP1, TOP6BL, TOX4, TP53, TP63, TPD52, TPD52L2, TPM1, TPM4, TPPP3, TPR, TPRG1, TPRG1L, TRA2A, TRAF7, TRAK1, TRAM1, TRAP1, TRAPPC3, TRAPPC5, TRIM16, TRIM25, TRIM29, TRIM7, TRIP12, TRIP6, TRIR, TRPM4, TSC22D4, TSKU, TSPAN14, TSPAN3, TSPO, TSR3, TTC1, TTC3, TTC39A, TTC39B, TTC39C, TUBA1C, TUBA4A, TUBB2A, TUBB4B, TUBB6, TUBG1, TUFM, TUFT1, TUT4, TUT7, TXNDC17, TXNDC5, TXNIP, TXNL1, TXNL4A, TYMP, UBA3, UBA52, UBAC1, UBB, UBC, UBE2B, UBE2D3, UBE2E3, UBE2I, UBE2Q1, UBE2R2, UBE2V1, UBE3A, UBE3C, UBE4B, UBL3, UBL5, UBR4, UBR5, UBXN1, UBXN4, UBXN6, UCHL3, UFC1, UGCG, ULK1, UQCR10, UQCR11, UQCRB, UQCRC1, UQCRC2, UQCRH, UQCRQ, URI1, USF2, USO1, USP12, USP15, USP32, USP34, USP47, USP48, USP5, USP9X, UTRN, UXT, VAMP3, VAMP8, VARS1, VAT1, VAV3, VDAC1, VDAC2, VEGFB, VIM, VMP1, VPS13B, VPS13D, VPS26A, VPS26B, VPS28, VPS36, VPS45, VPS4B, VPS52, VPS53, VSIG10L, VTI1B, WAPL, WASF2, WASL, WBP1, WBP1L, WDFY2, WDR26, WDR33, WDR45B, WDR47, WDR82, WDR83OS, WDTC1, WFDC5, WIPI2, WLS, WNK1, WNT3, WNT4, WSB1, WSB2, WWC1, XBP1, XG, YAP1, YBX1, YBX3, YES1, YKT6, YPEL3, YPEL5, YTHDC1, YWHAE, YWHAQ, YWHAZ, ZBTB16, ZBTB33, ZBTB7A, ZBTB7B, ZC2HC1A, ZC3H12A, ZC3H15, ZCRB1, ZDHHC20, ZDHHC3, ZFP36, ZFP36L1, ZFP36L2, ZFP91, ZFYVE21, ZHX1, ZKSCAN1, ZMAT2, ZMIZ1, ZMIZ2, ZMPSTE24, ZMYM2, ZNF185, ZNF219, ZNF385A, ZNF410, ZNF638, ZNF644, ZNF655, ZNF703, ZNF750, ZNRF2, ZRANB2, ZSWIM8
Column: pnas.2509896122.sd02.xlsx-Regressed_KC_markers-Unnamed_0

Paper: PMC12358830
